Paper: PMC7875985
Source: Rummagene, which extracts columns of genes from supplementary tables. Genes are given as human symbols even where the study used another organism, and not in the table's order.

Column: 41598_2021_Article_83087.nxml--Motif-containing_OCR_sets
Caption: containing the neurogenic differentiation factor 1 (NEUROD1) motif (GoShifter adj. p = 7.20 × 10–0**3**)  Enrichment of PD risk variants within open chromatin region sets containing known motifs identified with MEME-ChIPNEUROD1*SP1ZNF263NHLH1TEAD2RBPJKLF9NRF1SPICSPIBZIC1Stat5a::Stat5bZNF384MEF2CFOSL2FOXP1TBPCREB1
Genes (16): RBPJ, SP1, KLF9, FOXP1, TEAD2, MEF2C, ZNF384, SPIC, TBP, NRF1, SPIB, CREB1, ZNF263, NHLH1, ZIC1, FOSL2
